Paper: PMC9150999
Source: Rummagene, which extracts columns of genes from supplementary tables. Genes are given as human symbols even where the study used another organism, and not in the table's order.

Column: 7972039.f1.docx-1-Official_symbols
Caption: Table S1: demography ALL patients and normal controls. Table S2: selected natural killer cell associated genes for next-generation sequencing. Table S3: nucleotide sequence of each of the SureSelectXT indexes for Illumina sequencing. Table S4: PCR programme for amplification of index tags by posthybridization amplification. Table S5: primer sequences to determine copy number variation using quantitative PCR. Table S6: primer sequences of genes for methylation specific quantitative PCR. Table S7: primer sequences for gene expression using quantitative PCR. Table S8: small variants present exclusively in normal male controls (n = 4). Fisher's exact test was used to test the association between groups. Table S9: small variants present exclusively in normal female controls (n = 4). Fisher's exact test was used to test the association between groups  Click here for additional data file
Genes (49): CD226 CD244 CLEC12A CLEC1A CLEC2A CLEC2B CLEC2D DNMT3A FAS FASLG GNLY GZMA GZMB GZMH GZMK GZMM HCST KIR2DL1 KIR2DL2 KIR2DL3 KIR2DL4 KIR2DL5A KIR2DS1 KIR2DS2 KIR2DS3 KIR2DS4 KIR2DS5 KIR3DL1 KIR3DL2 KIR3DL3 KIR3DS1 LAIR1 LAIR2 LILRB1 MICA MICB NCR1 NCR2 NCR3 SLAMF6 SLAMF7 TBX21 TNF TNFSF13B TNFSF18 TNFSF9 ULBP1 ULBP2 ULBP3

Column: 7972039.f1.docx-7-Gene
Genes (4): KIR2DL4 KLRC2 KLRC3 LILRB1

Column: 7972039.f1.docx-8-Gene_Symbol
Genes (5): KIR2DL3 KIR2DL4 KIR2DS4 KLRC3 LILRB1
